Gene lists read by software from the paper's tables and supplementary files (Rummagene). Names were converted to human gene symbols, whatever the organism studied; row order is not kept.

Genes (9): EGF, MMP2, MMP9, PTGS2, SPP1, TGFA, VEGFA, VEGFB, VEGFC
Column: 13046_2020_1533_MOESM5_ESM.xls-01_Gene_sets-AGARWAL_AKT_PATHWAY_TARGETS
Caption: in the metastatic colorectal cancer cohort from GSE131418 (Fig. 3a, Additional file 3: Figure S**5**)  Additional file 5: Table S3. The results of ssGESA conducted in GSE131418

Genes (184): ABHD14A, ACY1, ADHFE1, ADORA1, AFG2A, AGPAT5, ALDH1A1, AMPD2, ANGPTL4, AP2B1, AQP5, ASF1A, ASS1, BCS1L, BDH1, BEX4, BLVRB, BMP7, C1R, CADM3, CAMKK2, CAP2, CAV2, CBS, CBY1, CD200, CD248, CDC42BPA, CDH16, CDPF1, CELA1, CENPQ, CES2, CHAD, CHN2, CHRDL1, CHST12, COIL, COL17A1, COL5A2, CPLX2, DNAJA3, DPT, DPYD, EFEMP1, EIF4E3, ERF, ESR2, FAM20C, FAS, FBN1, FEZ2, FKBP10, FKBP11, FMC1, FMO3, FRAT2, FXYD1, GALNT16, GAS1, GATAD2B, GNA14, GNAT2, GNG11, GNMT, GPR83, GSDMA, GSPT2, GSTA4, HARS2, HAUS1, HIC1, HPGD, IBSP, IFRD2, IL13RA1, IL17RC, IL7, IRS1, ISYNA1, ITGA6, ITLN1, ITPKB, ITSN1, JPH3, KCNAB3, KCNK3, KCNN4, KCTD12, KLF1, KRABD3, KRT6B, LANCL2, LIMD1, LPL, LRRC1, MAZ, MCM6, MEPE, MERTK, METTL5, MGAT4B, MLPH, MLXIPL, MMAA, MOCOS, MRPS6, MSL2, MSRB2, MSX1, MTHFD1, MYB, MYO1G, NAT8, NCMAP, NDRG4, NID1, OGN, PARP2, PDIA5, PDZRN3, PHLDA2, PI16, PKP1, PLA2G4A, PLEK2, PLPP3, PMPCB, PNLIPRP1, POLD2, POLI, POLM, PPP1R3C, PRKRIP1, PROM1, PSAT1, PUS7, RAMP1, RETREG3, RGS19, RNF25, RPS6KB2, RTKN, RTN1, S1PR3, SARS2, SASH1, SATB1, SEPSECS, SERPINF2, SFRP5, SH3BGR, SHMT1, SLC18A1, SLC22A12, SLC37A4, SLC7A5, SLCO3A1, SMARCD3, SPCS3, STAB1, STEAP1, TACR3, TBCE, TEC, TIPIN, TM4SF1, TMEM97, TNFRSF19, TNNC2, TP53I13, TPH1, TSPAN4, TSPYL4, TULP3, TYMP, TYW1, UTP20, VCAN, VPS33B, WEE1, ZC3HC1, ZNF112, ZNF771
Column: 13046_2020_1533_MOESM5_ESM.xls-01_Gene_sets-AKT_UP_MTOR_DN_V1_DN
Caption: in the metastatic colorectal cancer cohort from GSE131418 (Fig. 3a, Additional file 3: Figure S**5**)  Additional file 5: Table S3. The results of ssGESA conducted in GSE131418

Genes (180): A4GALT, ABCA7, ADAM10, ADGRG1, ADORA2B, AK4, ALDOC, ANGPTL1, ANXA13, APOC2, ARG1, ARRDC4, ATF3, BACE2, BCAS2, BMP8B, BSND, C3orf52, CALCB, CAMKK1, CARD19, CCL15, CD55, CDKN2B, CEACAM1, CIRSR, CLMN, CPE, CPNE6, CRLF1, CTNS, CXCL1, CXCL16, CXCL5, DAGLB, DAZL, DHCR24, DHCR7, DSCAM, DUSP1, DUSP10, DUSP8, EDN1, EFNB2, ELL, FBXL15, FBXO6, FKBP8, FLT1, FXR2, FXYD4, GAK, GCH1, GDE1, GDPD2, GGA1, GIPC1, GLDC, GPD2, GPX8, GSDMC, GUSB, H4C8, H4C9, HBEGF, HCK, HCN2, HIC2, HIF3A, HLA-DQB1, HMCES, HOXB3, HOXB5, IFIT1, IL1R1, ILRUN, ING2, JUNB, KCNH3, KCNK5, KCNQ1, KCTD9, KLF10, KLF6, KRT23, LAMC2, LGMN, LRG1, LSS, LYPD1, MAL2, MAN2B2, METRNL, MGARP, MICU1, MLLT1, MPP2, MPZL2, MSR1, MVP, MYCN, MYO5B, NEU1, NFIL3, NFKB2, NIBAN1, NIN, NOL12, PACSIN3, PAK1, PALM2AKAP2, PARM1, PDE10A, PDK3, PDZD11, PFDN2, PLAGL1, PLAT, PLK2, PLSCR1, PON1, PON2, PPP1R3F, PRSS37, PSCA, PSMD7, PTGDR2, PTPRJ, PYGL, RAB3IP, RASAL3, RASD1, RASSF1, RBM4, RIMKLB, RNF19B, RNF41, RUNDC3A, S100A8, SAA1, SAA2, SEC14L2, SFTPD, SGPL1, SH3BGRL2, SLC39A8, SLC44A1, SLC6A6, SOCS6, SPHK1, SPINK4, SPRR2A, ST6GALNAC6, SUCO, SUSD4, SYT17, SYT8, TACSTD2, TESC, TGIF1, TJP3, TLCD4, TMCC3, TMEM186, TMEM40, TMPRSS4, TNFRSF12A, TOR3A, TPD52L3, TPRN, TRAF3, TTLL1, UBE2R2, VAMP5, VANGL2, VAT1, VILL, WFDC12, ZBTB21, ZNF746
Column: 13046_2020_1533_MOESM5_ESM.xls-01_Gene_sets-AKT_UP_MTOR_DN_V1_UP
Caption: in the metastatic colorectal cancer cohort from GSE131418 (Fig. 3a, Additional file 3: Figure S**5**)  Additional file 5: Table S3. The results of ssGESA conducted in GSE131418

Genes (186): ACKR3, ADGRL1, ADHFE1, ALDH1A1, ALPL, AMPD2, ANGPTL4, AQP5, ASF1A, ASS1, AXIN2, BCS1L, BEX4, BLVRB, BTBD2, C1R, C1S, CAP2, CAV2, CBS, CD248, CDC42BPA, CDH16, CDPF1, CELA1, CHAD, CHN2, CHST12, CNN2, COL17A1, CSDC2, DNAJA3, DPT, DRAM1, EDARADD, EFEMP1, EFEMP2, EIF4E3, ESR2, EXOSC1, FAH, FAM20C, FANK1, FAS, FBXO32, FHOD3, FKBP11, FMO2, FMO3, FUT8, FXYD1, G6PC2, GALNT16, GAS1, GATAD2B, GHR, GNA14, GNMT, GRAMD1A, GSPT2, GSTA4, HEBP1, HIC1, HMGCS2, HPS1, HTRA1, IBSP, ID3, IFFO1, IFRD2, IL13RA1, IL17RC, IRS1, IRS2, ISLR, ITGBL1, ITIH5, ITPKB, KCNK3, KCNN4, KCTD12, KLF2, KRT15, KRT5, LIMD1, LPL, LTC4S, MATN2, MEPE, MERTK, MMAA, MOCOS, MRPS6, MSL2, MSRB2, MYOC, NAT8, NCAM1, NID1, NR1D1, NT5DC3, OGN, PADI3, PAQR7, PDE4B, PDE9A, PDGFRA, PDIA5, PDLIM3, PDLIM4, PDZRN3, PHF1, PI16, PKP1, PLA2G4A, PLEK2, PLPP3, PLTP, PM20D1, PNLIPRP1, POFUT3, POLD2, POLI, PPP1R3C, PROM1, PTGIS, PUS7, RAMP1, RCE1, RECK, RMND1, RNF25, RORC, RPAP3, RPS6KB2, RTKN, RXRB, S1PR3, SASH1, SATB1, SCARA3, SCARA5, SCCPDH, SERPINF2, SFRP2, SH3BGR, SIRT3, SIX5, SLC18A1, SLC22A12, SLC37A4, SLC39A13, SLC39A4, SLC7A5, SLCO3A1, SLIT3, SMARCD3, SPCS3, STAT5A, SULT1E1, SYPL2, TCAF2, TCF21, TCF3, TEC, TIMP3, TNFRSF19, TNNC2, TNS2, TP53I13, TPD52L1, TSPAN4, TSPYL4, TULP3, TYW1, UPB1, VSIG2, WIF1, ZC3H12C, ZDHHC6, ZEB1, ZFYVE21, ZNF213, ZNF385A, ZNF771, ZSCAN26
Column: 13046_2020_1533_MOESM5_ESM.xls-01_Gene_sets-AKT_UP_V1_DN
Caption: in the metastatic colorectal cancer cohort from GSE131418 (Fig. 3a, Additional file 3: Figure S**5**)  Additional file 5: Table S3. The results of ssGESA conducted in GSE131418

Genes (169): ABCA7, ACOT9, ADAM10, ADGRG1, ADH4, ADORA2B, AK4, ALDOC, ANGPTL1, ANXA13, ARG1, ASB11, ATF3, BACE2, BID, BPGM, C3orf52, CALCB, CAMKK1, CARD19, CCNG2, CD55, CDKN2B, CIRSR, CLMN, COMTD1, CRLF1, CTRB1, CXCL16, CYP51A1, DHCR24, DHCR7, DLG4, DNAJB13, DUSP10, EDN1, ERO1A, FABP5, FAM3B, FBXO6, FDFT1, FLT1, FXR2, GAK, GCH1, GDE1, GDPD2, GIPC1, GOT1, GPD2, GPX2, GPX8, GSDMC, GTF2IRD1, GUSB, H3C15, H4C8, H4C9, HCK, HIC2, HIF3A, HOXB9, IDI1, IFIT1, IFIT2, IFIT3, IL1R1, IL38, INSIG2, JPT1, KCNE3, KCNK5, KCNQ1, KLF6, KLRB1, KRT23, LDHC, LDLR, LGMN, LRG1, LSS, MAL2, MAN2B2, METRNL, MGARP, MICU1, MMP15, MPZL2, MSMO1, MYO5B, NEU1, NFIL3, NIBAN1, NKAIN1, P2RX5, PACSIN3, PAK1, PALM2AKAP2, PARM1, PDGFD, PDK1, PDK3, PDZD11, PFKP, PLAGL1, PLAT, PLK2, PLSCR1, POLE3, PON2, PPP1R3F, PREP, PRKCH, PRSS37, PSCA, PTPN14, PTPRJ, PTRH1, PYGL, RASSF1, RHOV, RIMKLB, RIPK3, ROPN1L, RUNDC3A, S100A14, SAA1, SAA2, SAA4, SEC14L2, SECTM1, SFTPD, SGPL1, SGSM3, SH3BGRL2, SLC2A1, SLC60A1, SLC6A14, SLC6A6, SOCS6, SPECC1, SPHK1, SPRR1A, SPRR2A, ST6GALNAC6, SUCO, SYT17, SYT8, TACSTD2, TESC, TFRC, TJP3, TLCD4, TMCC3, TMEM40, TMPRSS4, TNFRSF12A, TOM1L1, TOR3A, TPD52L3, TPRN, TRAF4, UBE2C, UGT8, UNC5B, VAMP5, VAT1, VILL, WFDC12
Column: 13046_2020_1533_MOESM5_ESM.xls-01_Gene_sets-AKT_UP_V1_UP
Caption: in the metastatic colorectal cancer cohort from GSE131418 (Fig. 3a, Additional file 3: Figure S**5**)  Additional file 5: Table S3. The results of ssGESA conducted in GSE131418

Genes (105): ACACA, ACTR2, ACTR3, ADCY2, AKT1, AKT1S1, AP2M1, ARF1, ARHGDIA, ARPC3, ATF1, CAB39, CAB39L, CALR, CAMK4, CDK1, CDK2, CDK4, CDKN1A, CDKN1B, CFL1, CLTC, CSNK2B, CXCR4, DAPP1, DDIT3, DUSP3, E2F1, ECSIT, EGFR, EIF4E, FASLG, FGF17, FGF22, FGF6, GNA14, GNGT1, GRB2, GRK2, GSK3B, HRAS, HSP90B1, IL2RG, IL4, IRAK4, ITPR2, LCK, MAP2K3, MAP2K6, MAP3K7, MAPK1, MAPK10, MAPK8, MAPK9, MAPKAP1, MKNK1, MKNK2, MYD88, NCK1, NFKBIB, NGF, NOD1, PAK4, PDK1, PFN1, PIK3R3, PIKFYVE, PIN1, PITX2, PLA2G12A, PLCB1, PLCG1, PPP1CA, PPP2R1B, PRKAA2, PRKAG1, PRKAR2A, PRKCB, PTEN, PTPN11, RAC1, RAF1, RALB, RIPK1, RIT1, RPS6KA1, RPS6KA3, RPTOR, SFN, SLA, SLC2A1, SMAD2, SQSTM1, STAT2, TBK1, THEM4, TIAM1, TNFRSF1A, TRAF2, TRIB3, TSC2, UBE2D3, UBE2N, VAV3, YWHAB
Column: 13046_2020_1533_MOESM5_ESM.xls-01_Gene_sets-HALLMARK_PI3K_AKT_MTOR_SIGNALING
Caption: in the metastatic colorectal cancer cohort from GSE131418 (Fig. 3a, Additional file 3: Figure S**5**)  Additional file 5: Table S3. The results of ssGESA conducted in GSE131418

Genes (10): AKT1, AKT2, AKT3, CREB1, FOXO1, FOXO3, FOXO4, FOXO6, NR4A1, RPS6KB2
Column: 13046_2020_1533_MOESM5_ESM.xls-01_Gene_sets-REACTOME_AKT_PHOSPHORYLATES_TARGETS_IN_THE_NUCLEUS
Caption: in the metastatic colorectal cancer cohort from GSE131418 (Fig. 3a, Additional file 3: Figure S**5**)  Additional file 5: Table S3. The results of ssGESA conducted in GSE131418

Genes (102): AKT1, AKT1S1, AKT2, AKT3, AREG, BAD, BTC, CASP9, CD19, CD28, CD80, CD86, CDKN1A, CDKN1B, CHUK, CREB1, EGF, EGFR, EPGN, ERBB2, ERBB3, ERBB4, EREG, ESR1, ESR2, FGF1, FGF10, FGF16, FGF17, FGF18, FGF19, FGF2, FGF20, FGF22, FGF23, FGF3, FGF4, FGF5, FGF6, FGF7, FGF8, FGF9, FGFR1, FGFR2, FGFR3, FGFR4, FOXO1, FOXO3, FOXO4, FOXO6, FRS2, FYN, GAB1, GRB2, GSK3A, GSK3B, HBEGF, HGF, ICOS, IRS1, IRS2, KIT, KITLG, KL, KLB, LCK, MAPKAP1, MDM2, MET, MLST8, MTOR, NR4A1, NRG1, NRG2, NRG3, NRG4, PDGFA, PDGFB, PDGFRA, PDGFRB, PDPK1, PIK3AP1, PIK3CA, PIK3CB, PIK3CD, PIK3R1, PIK3R2, PIK3R3, PRR5, PTEN, PTPN11, RAC1, RAC2, RHOG, RICTOR, RPS6KB2, SRC, STRN, TGFA, TRAT1, TSC2, VAV1
Column: 13046_2020_1533_MOESM5_ESM.xls-01_Gene_sets-REACTOME_PI3K_AKT_SIGNALING_IN_CANCER
Caption: in the metastatic colorectal cancer cohort from GSE131418 (Fig. 3a, Additional file 3: Figure S**5**)  Additional file 5: Table S3. The results of ssGESA conducted in GSE131418

Genes (27): DPM2, EGFR, ELK1, GNAS, GRB2, HRAS, IGF1R, ITGB1, KLK2, MAP2K1, MAP2K2, MAPK1, MAPK3, MKNK1, MKNK2, MYC, NGF, NGFR, PDGFRA, PPP2CA, PTPRR, RAF1, RPS6KA1, RPS6KA5, SHC1, SOS1, STAT3
Column: 13046_2020_1533_MOESM5_ESM.xls-01_Gene_sets-BIOCARTA_ERK_PATHWAY
Caption: in the metastatic colorectal cancer cohort from GSE131418 (Fig. 3a, Additional file 3: Figure S**5**)  Additional file 5: Table S3. The results of ssGESA conducted in GSE131418

Genes (12): BRAF, CRK, CRKL, FRS2, KIDINS220, MAPK1, MAPK3, NGF, NTRK1, RAP1A, RAPGEF1, YWHAB
Column: 13046_2020_1533_MOESM5_ESM.xls-01_Gene_sets-REACTOME_PROLONGED_ERK_ACTIVATION_EVENTS
Caption: in the metastatic colorectal cancer cohort from GSE131418 (Fig. 3a, Additional file 3: Figure S**5**)  Additional file 5: Table S3. The results of ssGESA conducted in GSE131418

Genes (67): ABL1, ADIPOQ, ARRB1, ATF3, BTN2A2, C1QL4, CAMK2N1, CHRNA10, CHRNA9, CNKSR3, CRYBA1, CSK, DAB2IP, DLG1, DUSP1, DUSP10, DUSP26, DUSP3, DUSP4, DUSP6, EIF3A, EMILIN1, EPHB2, ERRFI1, EZR, FBLN1, FLCN, GBP1, GPER1, GSTP1, ITGB1BP1, KLF4, LIF, LMO3, LYN, MISO1, NDRG2, NHERF1, NLRP12, NLRP6, PHB1, PIN1, PSCA, PTEN, PTPN1, PTPN2, PTPRC, PTPRR, RANBP9, RAPGEF1, RGS14, RPS6KA6, SEMA6A, SIRPA, SIRT3, SMAD4, SPRED1, SPRY1, SPRY2, SPRY4, SYNJ2BP, TBC1D10C, TIMP3, TLR4, TNIP1, VRK3, WNK2
Column: 13046_2020_1533_MOESM5_ESM.xls-01_Gene_sets-GO_NEGATIVE_REGULATION_OF_ERK1_AND_ERK2_CASCADE
Caption: in the metastatic colorectal cancer cohort from GSE131418 (Fig. 3a, Additional file 3: Figure S**5**)  Additional file 5: Table S3. The results of ssGESA conducted in GSE131418

Genes (200): ABCA7, ABL1, ACKR3, ADCYAP1, ADRA1A, AGER, ALKAL1, ALKAL2, ALOX15, ANGPT1, APELA, APOE, APP, ARHGAP8, ARRB1, ARRB2, ATP6AP1, BMP2, BMP4, BMPER, BRAF, C5AR1, C5AR2, CALCR, CASR, CAVIN3, CCL1, CCL11, CCL13, CCL14, CCL15, CCL16, CCL17, CCL18, CCL19, CCL2, CCL20, CCL21, CCL22, CCL23, CCL24, CCL25, CCL26, CCL3, CCL3L1, CCL3L3, CCL4, CCL5, CCL7, CCL8, CCN2, CCR1, CCR7, CD36, CD4, CD44, CD74, CFLAR, CHI3L1, CHRNA7, CIB1, CRKL, CSF1R, CX3CL1, DDT, DNAJC27, DRD2, DSTYK, EGFR, EPO, ERBB4, F2R, F2RL1, FBXW7, FFAR4, FGA, FGB, FGF10, FGF18, FGF19, FGF2, FGF20, FGF21, FGF23, FGF4, FGF8, FGFR2, FGFR3, FGFR4, FGG, FLT1, FLT3, FLT4, FPR2, FSHR, GAREM1, GAS6, GCG, GCNT2, GLIPR2, GNAI2, GPER1, GPNMB, GPR183, GPR55, HAND2, HAVCR2, HCRTR1, HMGB1, HMGB4, HMGCR, HRAS, HTR2A, HTR2B, HTR2C, ICAM1, IL26, JUN, KARS1, KDR, KIT, LGALS9, LRP1, MAP2K1, MAP2K7, MAP3K12, MAPK3, MARCO, MFHAS1, MIF, MT3, NDRG4, NECAB2, NELFE, NOD1, NOD2, NODAL, NOTCH1, NOTCH2, NOX4, NPNT, NPTN, NPY5R, NQO2, NRP1, NTRK1, OPRM1, P2RY1, P2RY6, PDE8A, PDGFA, PDGFB, PDGFC, PDGFD, PDGFRA, PDGFRB, PHB1, PHB2, PLA2G2A, PLA2G5, PRKCA, PRKCZ, PRKD2, PRXL2C, PTEN, PTK2B, PTPN11, PTPN22, PTPRC, PYCARD, RAMP3, RAP1A, RAP1B, RAPGEF1, RAPGEF2, RASGRP1, RIPK2, S100A7, SCIMP, SEMA7A, SERPINF2, SHC1, SLAMF1, SLC30A10, SPRY2, SRC, SSTR4, TEK, TGFB1, THPO, TIPE3, TIRAP, TLR4, TNF, TNFRSF11A, TNFSF11, TREM2, TRPV4, XCL1, XCL2
Column: 13046_2020_1533_MOESM5_ESM.xls-01_Gene_sets-GO_POSITIVE_REGULATION_OF_ERK1_AND_ERK2_CASCADE
Caption: in the metastatic colorectal cancer cohort from GSE131418 (Fig. 3a, Additional file 3: Figure S**5**)  Additional file 5: Table S3. The results of ssGESA conducted in GSE131418

Genes (10): CDK1, IL6, IL6R, IL6ST, JAK1, JAK2, MAP2K1, MAPK3, PTPN11, TYK2
Column: 13046_2020_1533_MOESM5_ESM.xls-01_Gene_sets-REACTOME_MAPK3_ERK1_ACTIVATION
Caption: in the metastatic colorectal cancer cohort from GSE131418 (Fig. 3a, Additional file 3: Figure S**5**)  Additional file 5: Table S3. The results of ssGESA conducted in GSE131418

Genes (9): IL6, IL6R, IL6ST, JAK1, JAK2, MAP2K2, MAPK1, PTPN11, TYK2
Column: 13046_2020_1533_MOESM5_ESM.xls-01_Gene_sets-REACTOME_MAPK1_ERK2_ACTIVATION
Caption: in the metastatic colorectal cancer cohort from GSE131418 (Fig. 3a, Additional file 3: Figure S**5**)  Additional file 5: Table S3. The results of ssGESA conducted in GSE131418

Genes (168): AMH, BMP2, BMP7, CCL1, CCL11, CCL13, CCL14, CCL15, CCL16, CCL17, CCL18, CCL19, CCL2, CCL20, CCL21, CCL22, CCL23, CCL24, CCL25, CCL26, CCL27, CCL28, CCL3, CCL3L1, CCL3L3, CCL4, CCL4L1, CCL4L2, CCL5, CCL7, CCL8, CD27, CD70, CLCF1, CNTF, CRLF2, CSF1, CSF2, CSF3, CTF1, CX3CL1, CXCL1, CXCL10, CXCL11, CXCL12, CXCL13, CXCL14, CXCL16, CXCL2, CXCL3, CXCL5, CXCL6, CXCL8, CXCL9, EDA, EGF, EPO, FAS, FASLG, FLT1, FLT3, FLT3LG, FLT4, GDF5, GH1, GH2, HGF, IFNA1, IFNA10, IFNA13, IFNA14, IFNA16, IFNA17, IFNA2, IFNA21, IFNA4, IFNA5, IFNA6, IFNA7, IFNA8, IFNB1, IFNE, IFNG, IFNK, IFNL1, IFNL2, IFNL3, IFNW1, IL10, IL11, IL12A, IL12B, IL13, IL15, IL16, IL17A, IL17B, IL18, IL19, IL1A, IL1B, IL2, IL20, IL21, IL22, IL23A, IL24, IL25, IL26, IL3, IL4, IL5, IL6, IL6ST, IL7, IL9, INHBA, INHBB, INHBC, INHBE, KIT, KITLG, LEP, LIF, LTA, LTB, MET, MPL, OSM, PDGFA, PDGFB, PDGFC, PF4, PF4V1, PLEKHO2, PPBP, PRL, RELT, TGFB1, TGFB2, TGFB3, TNF, TNFRSF10A, TNFRSF10B, TNFRSF10C, TNFRSF10D, TNFRSF11A, TNFRSF21, TNFSF10, TNFSF11, TNFSF12, TNFSF13, TNFSF13B, TNFSF14, TNFSF15, TNFSF18, TNFSF4, TNFSF8, TNFSF9, TPO, TSLP, TXLNA, VEGFA, VEGFB, VEGFC, VEGFD, XCL1, XCL2
Column: 13046_2020_1533_MOESM7_ESM.xls-KEGG_CYTOKINE_CYTOKINE_RECEPTOR-Unnamed_1
Caption: mechanotransduction [32]. Furthermore, bioinformatics analysis revealed that VEGF is secreted by LSS-stimulated endothelial cells (GSE13**7**)  Additional file 7: Table S5. List of cytokines and cytokine receptor genes in GSEA

Genes (6): CD27, GDF5, IL11, IL25, IL26, VEGFA
Column: 13046_2020_1533_MOESM7_ESM.xls-GSE13712-Gene_name

Genes (7): CCL26, FAS, IL11, KITLG, TGFB3, TNFRSF10A, VEGFA
Column: 13046_2020_1533_MOESM7_ESM.xls-GSE52211-Gene_name

Paper: PMC6993408 (part 2 of 2)
